Paper: PMC10357871
Source: Rummagene, which extracts columns of genes from supplementary tables. Genes are given as human symbols even where the study used another organism, and not in the table's order.

Column: 40168_2023_1570_MOESM1_ESM.docx-7-Bacteria_16S_rRNA_sequencing_
Caption: the hemolymph of WMS crabs were Aeromonas, Enterobacter, Acinetobacter, unclassified_Mycoplasmataceae, Shewanella, Chryseomicrobium, Exiguobacterium, Vibrio, Planktothricoides_SR00**1**  Additional file 1: Table S1. The relative abundance of bacterial taxa in the hemolymph of WMS and Healthy crabs at the genus level. Table S2. The relative abundance of fungal taxa in the hemolymph of WMS and Healthy crabs at the genus level. Table S3. Sequence, taxonomy, and other information of isolated bacterial species. Table S4. Sequence, taxonomy, and other information of isolated fungal species. Table S5. Distribution of the isolated bacteria in the hemolymph and muscle tissues of each WMS and Healthy crab. Table S6. Distribution of the isolated fungi in the hemolymph and muscle tissues of each WMS and Healthy crab. Table S7. Sample information for 13 WMS and 10 Healthy selected crabs. Table S8. Sample information for the 16S rRNA and ITS amplicon sequencing in the hemolymph of WMS and Healthy crabs. Table S9. Primer pairs of RT-qPCR for six bacteria which cause WMS in twice regression infection experiments
Genes (7): GNRHR, KISS1R, NSMF, TAC3, FGF8, PROK2, FGFR1

Column: 40168_2023_1570_MOESM1_ESM.docx-7-Fungi_ITS_sequencing_
Genes (5): GNRHR, TAC3, PROK2, NSMF, FGFR1
